Paper: PMC11742684 (part 1 of 2)
Source: Rummagene, which extracts columns of genes from supplementary tables. Genes are given as human symbols even where the study used another organism, and not in the table's order.

Column: 41598_2025_Article_86134.nxml-Table_3-Gene; 41598_2025_86134_MOESM2_ESM.xlsx-S8-Supplementary_Table_S8_The_SMR_analysis_was_employed_to_analyze_the_association_between_GTEx_s_eQTL_and_vitiligo; 41598_2025_86134_MOESM2_ESM.xlsx-S8-Unnamed_2
Genes (5): CTSH KIR2DL3 GRHPR STX8 CTSS

Column: 41598_2025_86134_MOESM2_ESM.xlsx-S2-Supplementary_Table_S2_MAGMA_analysis_results-Gene_list
Genes (1195): NCKIPSD DYRK1A ZDHHC23 RNF223 USO1 GDF6 HLA-DPB1 NDUFV3 RPS15A TRIM39 SLC38A6 KRT14 PLIN5 CCHCR1 EMX1 PTGES3L-AARSD1 CAPN1 ZNG1C LSM2 S100Z NDUFS5 CCNA2 CTSS ELK3 SLC25A12 CIB3 RHOH POLRMT PARD6A DMRTC2 SPATA33 PMFBP1 TAGLN SEPTIN11 MYL2 CGB8 LPL MCCD1 EIF4E NELFE PSTPIP2 TRIM47 ARHGEF5 SRI NCR3 NDRG2 ESRRB SCGN PCBD2 TRIM15 MTRFR RBBP5 ELP5 TTC8 LYAR FANCA MSH5 RHOU RNF170 BCAS2 TSBP1 F11R FDPS TMEM89 ZNHIT2 RUVBL2 KIAA0825 RRP1B FGF12 SEC11A LILRB5 COMMD2 PLEKHG7 RUSC1 BPIFA3 SERPINA4 MOV10 CAPN2 CTDNEP1 HHATL TRIM31 ERBB3 G3BP2 LPXN ARL11 FBN1 SYT4 PCDH7 HMGN2 CHTF18 TCL1A RPP38 CDC27 DAXX SPINK4 SON ZNF830 LRRC8E LRRC2 ATP6V1B2 EHMT2 TMEM116 EIF3K GALNT5 MEN1 NFKBIL1 RRAGC SLC1A4 BRD4 SPATA45 ZFAND2A MCHR1 OR2T34 UBXN2A HLA-DRB1 APOL3 SETD7 SPDYC MBTD1 C15orf61 PCBP1 DCLRE1A ABCF1 SAXO6 CDCA7 DGKB CACNG3 RABAC1 FAM149A PXN ENTPD3 FOXQ1 DDX59 GPR158 FZD1 GPLD1 TSC22D4 MAFF MTMR12 EMCN WBP1 MAPKAPK5 MYCBP IL10RB SUPT5H TRERF1 SKIC2 TRPV2 CHAC2 LMF1 CLIC1 IL32 CYP21A2 LEP RAB40C SPATS2L LLGL2 AHI1 TNFRSF18 CNTN2 IRAK1BP1 TGFB1 ANKRD24 PRR3 NKX2-4 SLC12A4 AVIL TCTN3 STRADB CCAR1 TP53I3 SLC3A2 HOXB9 ANKK1 HLCS CYP7A1 GPSM3 BCDIN3D GSTO2 CEACAM3 MARK2 SEMG1 ZC3H7B CNTNAP5 WASF1 SH3BGR CDK2 BHMT2 MICAL3 CCDC154 NEDD8 SYT8 THG1L ANKRD6 ZCCHC7 COL3A1 SAC3D1 AKR7A2 NTN1 AQP2 PYGL TRAM2 CIMIP6 RPS19 ISCA2 SLC1A6 IL20RA PPP3CA FBXO11 TSG101 XPNPEP3 GABARAP EXOSC9 DUSP19 GPR62 SLC25A20 PLCD1 UBE2K SMYD1 CATSPER3 HSD17B8 XCL1 TMEM106A SLCO1C1 ASZ1 DDX39B CPEB1 TRAK2 TIMCC TSPAN12 PITX3 FOXP1 RNF212 EIF4EBP2 IL36R GLYATL2 ZCRB1 NRDC CCR2 DCLRE1B PBX2 LPP ATF7 IQSEC3 SLC68A1 GPR42 HSPG2 DMRTA1 LRRC34 TYRP1 SRSF10 TRIM32 SGSM3 ANO8 MRPS11 EPHX3 CSDE1 SLC26A6 ARL4D BMF LRRC66 HES2 DONSON KBTBD4 ADAM2 ATP2B2 DLEC1 ANXA9 CAB39 FGD5 RNF146 ATXN2 CHMP1A REC8 MINDY1 ZFP91 SLF1 MAGOH NID2 PLPP1 FHIP1A CFAP69 CCDC97 HMGN1 GNGT1 CTSK PRR36 MOG LST1 SMARCD3 BAK1 TIA1 CDKN1A DPYSL5 ITPR3 PRKAR2A CD3G SAMD14 CALHM1 JMY KCND2 AGA BTBD2 SPIRE1 YBEY MARCO SPTBN4 RIOK1 COPS2 GLYAT DHRS4L2 GABPB1 ABCA9 LIMS4 TRIM61 PMS2 PHETA1 FGFRL1 CPNE4 TRIM10 OLAH FLOT1 SP110 WNT6 IPO4 DMGDH DDAH1 OR13D1 USP18 LINS1 SIRT4 C9orf152 NAGS C2orf42 TRIM26 HAUS2 ANKS1A TRIM39-RPP21 AARSD1 HIPK1 SP140 NARS1 POU4F1 ENSA CDH17 ARL2 GHR BPIFB4 DMRT2 DEFB113 TM7SF2 ZNRD2 CWF19L1 GEM ZNF99 USF1 TGFBR3L TCF25 TLL2 ITSN2 FCER1A CSTA CHRNA5 ZNF728 DNAJB7 PDCD11 PHF23 NKX2-2 CLDN12 LY6G5C ARHGEF1 BBS7 ZNF574 MYO1D SLC22A11 DLGAP4 WDR54 IGSF21 COL5A2 GOT2 SPG7 CDK3 SH3BP5 DLX4 CAMLG WHR1 MTHFSD ABCG2 TBCA HLA-B CALHM4 KCNK7 PLAAT3 STARD5 HLA-DOB HLA-DQA1 PMS1 LONP2 ZC3H10 PPM1K RANGAP1 UTP4 BATF2 ENTPD1 PCGF1 CXCL1 IRF4 SLC19A1 RNASE13 TMOD1 HLA-C HPS6 ROGDI RAD54B GSPT1 INO80B CATSPERH ZFPL1 CTSO ADGRG1 DEFB119 MAJIN VPS18 TUBB FAM13B DHRS3 KIAA1958 CCNI CEP85L RRAGD EXT1 GNL1 EZH2 CERS3 MGST2 PTPN20 WNT9B TSPYL4 SIL1 AKAP13 INCA1 DORIP1 DBF4B IQCF2 ZNF257 YY1AP1 WNT2 KRABD2 NETO2 SLC22A12 PIK3AP1 ZBTB1 C2 SPIRE2 PSME2 ATF6B AP4B1 LRRC57 UQCRQ ZDHHC4 ELAVL1 CALHM2 PSEN2 EIF3L TRIM34 SBSN SAP18 BAZ1A RGS7BP ALKBH3 HCN3 ATP5PO TBXAS1 HPGD SCGB1A1 ZDHHC6 TTBK2 NOXO1 ANAPC2 DEFA5 TATDN2 PPM1N ZNF831 LHX2 DYRK2 CUX2 CEACAM6 KCNK3 SPMIP8 NPIPA6 GRB10 TRIM56 PTPN22 CEP68 CELSR3 ERVFRD-1 TRIM63 FGFBP1 BRAP BIRC2 ME2 MC4R BRCA1 CCR3 PPTC7 RUMY1 SPATA7 SULT1A4 UQCRC1 SIGLEC9 CPT2 LSS FAM81B SOX4 CCDC174 KRTAP2-4 CAGE1 ALS2CL UBR1 OR14K1 RAD51C RPL35 SERPINF1 DOCK5 ACOT7 ZBTB12 SLC6A2 BANF1 ALDH5A1 TEK COX8C CLCNKB GBF1 C1QTNF3 SAMD4A CDC42EP3 TC2N ITFG1 OR5D18 POTEB2 EXTL1 GJA9 IL15RA C14orf93 ALDH2 AJUBA EEF2K ABCC12 CENPA CDC25C WWC1 KLRK1 UBL5 PPP1R18 MCTP1 CALHM3 BNC2 UBE2D4 CGB1 LSM12 HNRNPCL1 CAPN3 CSNK1E ST6GALNAC3 C4A TRAPPC6B CNGB1 GRAMD1C TICAM1 MRPL49 NOTCH3 ANKRD33B CCZ1B BCAS1 ICMT NOX4 BCL2L15 HORMAD1 KCNJ12 NAIP ADAM22 NBAS TAP1 ETV4 RPL26 COX7C TMEM132E MYL10 SDCBP PXT1 MS4A13 RBM17 DHX8 PLPP2 LRRC55 LYRM2 PLAAT5 PRMT6 KRTDAP THAP7 TTLL1 SMIM28 CFL2 PSMB9 NECTIN1 CRISPLD2 COL17A1 NME2 SERPINF2 NKTR MAP2K1 IP6K2 WDR33 SCGB1D2 WNT3 FAM135B PPP1R11 KCNJ13 CCNB1IP1 GRIN2B TPPP2 ASTN2 FBXO39 SPAG6 HS2ST1 CRX GSTO1 AKIRIN1 GPX6 PYROXD2 RING1 EBLN2 CTCFL FAM120AOS ZNF804A VARS1 PSD CHORDC1 SULT1C2 MIS18A VILL APBA1 GSDMB KLHDC4 SAPCD1 CARD8 COL6A1 SLC2A1 AQP6 RIMBP3C ERMN PODXL2 SLC22A9 PKLR STPG1 MICB SWAP70 CCDC188 GPR153 TMCC2 SERPINA1 URGCP VWA7 DNAJB11 ZNF337 RUNDC1 CLIP2 INVS ARHGAP18 ZFP57 SS18L2 DAP3 TMEM107 RBX1 OTOA MAP2K7 ANKRD18A MYCBP2 BHMT TRAPPC10 TBL3 PDE5A H2AC7 RNF151 SELENOM SPINK13 TCF12 RNASE7 WDR41 OLFML2B LRIG2 MCM4 EGLN3 NDUFS3 ODAM LAMC3 FECH AGPAT1 NUP205 SENP7 TATDN3 SORBS1 TNFRSF1B PLEKHM3 CTTNBP2 RESF1 GALK1 PCDH8 SRSF3 RNF5 PPP1R14A ACAD10 CCDC63 SPACDR VPS13A ZNF592 PCK1 ZBED11 AK7 DRC7 MSRB2 LRRTM3 QTRT2 INF2 SSX2IP CCNL1 LMBRD1 ZGLP1 EN1 DXO PIN1 GGTLC2 RNF207 ACBD7 IRF9 SRMS IFIT5 ZBED3 CATSPERB PIM1 S1PR2 CLDN7 HRC PPP1R10 CLPS ANAPC10 KRTAP4-1 FAIM2 ZNF215 IGHMBP2 C10orf95 MUC17 EGFL8 TRNP1 TM9SF1 PGBD5 LRRC75A LITAF MRPS24 NME1-NME2 MORF4L1 PCYOX1 SP1 ACSL5 CEBPD SRRM3 GOLPH3L ANKRD26 HLA-E RPS17 ZNF217 XPO6 WDR73 SNN TUBB1 OR51A4 NANP ACTR3C PSG11 ZNF106 EP300 SNAI1 CLCA1 YKT6 ZNF350 C5orf63 SNORC FBXO36 POU5F1 HMOX2 PHF5A SP8 NKX2-3 TYRO3 SEPTIN2 PVALB RNF39 RNF111 NDUFAF3 TMED10 VPS13D RPS25 POU2F2 ZNF845 PTP4A3 WDR18 NOP53 CHRNA3 TEX26 TNF GTPBP10 SLC4A5 AQP5 GCH1 LTA CXCR2 LAMA2 SYTL3 DDX46 FSBP UBE2O ATP5F1E MICA ARHGEF38 FFAR2 KRTAP5-3 NDST1 HDLBP SIDT2 ANO5 TRMT112 ASIC2 CRPPA DRC5 TMEM167A CYP27B1 FRMD4A NEU1 ITPRIP CALM1 TEF TYR NSMAF VPS51 ELOVL5 PPT2 FGF23 LYST OPALIN KRABD3 MDN1 UBAP1L KIF14 H1-3 SLX1B HLA-DRA ATF7-NPFF RNASE6 MAGI3 C1QL2 TPRX1 C4B DHX38 SV2B ITGA3 PDK2 ARIH2 AURKA ANKRD39 NODAL GTF2H1 RBBP8NL JUP CD79A MXD1 PAFAH1B2 DSE MAP4K1 AIMP2 PSMB5 MDH1 KRTAP9-4 TEKT1 BTNL2 GEMIN2 TRIM40 CARMIL1 NEURL4 CD244 ABCA10 MFAP2 SCEL NCF4 CLN6 GNG8 NANOS3 FCER2 PPP1R9B RAD51 SMTN PPP4R3A MRGPRD VPS9D1 KLK7 RPLP1 C16orf96 EIF4A3 PTHLH MOB1A PLA2G6 TTC31 KLHL31 TP53INP2 TDRD3 DKK2 GABRG1 TMEM151B LTF AHDC1 NKD1 USP2 TMEM59 GJA10 TCF19 IFNAR2-IL10RB BPIFA2 CDK10 NCKAP5L DEFB124 ITGB2 SHC1 CHAC1 MC1R ABR SYNJ2 ZFR NBR1 RPS6KA2 ABRA HAP1 NICOL1 ZSWIM9 HDC DICER1 MPZ ATP6V1A TMX1 ANKRD54 CDC14A ZNF613 RNF150 IL1R1 ZNF777 PRRT1 RUMY4 CTNNBL1 CD44 MUC15 LFNG HNRNPA0 EIF1B MAN2B2 NEDD8-MDP1 GABBR1 ZNF746 PHKB HLA-DRB5 PTPRS DYNC2LI1 SKIC3 SLTM YBX2 TNXB ST13 SLC1A2 H3C4 SERPINA5 CFAP43 FANCE RTRAF MLLT3 ZNF33B CCSER2 SLFN12 HS6ST1 PUS7 RAD9B PITX1 MRPS18B ITGA7 CEP63 CCBE1 HLA-DOA OR14A2 KRT17 KLK13 CCDC27 GYPE HLA-DQB1 KCNS1 TAC4 KLHL14 PMVK SLC46A2 PLD3 PAAF1 FCRL2 MSL2 UBQLN3 CFAP157 RPL34 FYCO1 FCRL1 EIF1 GRIK5 SLC35F6 MINDY4B HNRNPUL1 RHBDL2 CEMP1 ZNF410 MRTO4 SERPINB9 CHMP4A RPP21 MIX23 HSPA4 ABCA6 ACBD3 ABI2 HSD17B4 CFAP20DC PHF11 DPEP1 PTGES3L MFN1 ZFP37 COL6A3 ZNF114 GIGYF2 ADAMTS7 SUMO3 KHDRBS1 HOATZ HOXB7 EGR2 SLC35A1 VPS29 ORC3 PCSK7 UBE2G2 GUCY1B1 OLIG3 RAB25 TRAPPC3L CHST14 MAB21L2 SPR IL2RA CHAT SH2B3 SCAND3 RPS6KC1 PHOSPHO2 NCOR2 TMEM35B NGEF ADTRP USP19 KCTD18 CLN5 TMEM106B IPCEF1 TBX5 HLA-F FMO1 DSTYK NID1 HFM1 MED10 CD3D LBX2 SRL PDZD8 FBXO8 CD300E ADCK5 TXNDC15 GNB4 COL23A1 IARS2 BSX CTDSPL CCDC191 SKA3 CLK2 CPLX4 LSM11 CFB ABCC11 SCAMP3 CAND2 ATAT1 SMCO4 PEX5L SPINK1 KRTAP10-4 SNAP23 INO80 PPFIA3 KRTAP9-8 BTG4 SFXN5 PHC2 URGCP-MRPS24 CCDC142 MMP25 COL11A2 HBG2 IL18RAP ELOVL3 CPNE7 MSR1 ADAMTS13 GNG11 TSPYL1 ASTN1 TEN1 MPHOSPH9 ATP1A3 INSM1 H1-10 DLX3 FAM131C SLX9 PBXIP1 PLEKHS1 RSRP1 OR51F2 ST6GAL2 TMC8 VN1R2 AGXT POC1A NUB1 EIF3B ANKRD23 CATSPERE ALDH3A2 IGFN1 HECTD4 RFX6 CDH7 MYCL TCF3 ASH1L IQCF5 RAMP1 PPP4R1 SIKE1 PSG8 CHSY3 CCNA1 TNFRSF10B SRRM1 PRKAG3 MUC3A CRACR2A KRT16 METTL1 IFI6 ZBTB5 UTP18 KRTAP10-6 MTAP RSPH10B NMT2 PTTG1IP CCL11 SEC24A CAST WDR12 CCT8 RFFL ITGB4 OR52H1 KCNJ1 NAA25 CDIP1 NADSYN1 TRPM4 MSTO1 VN1R4 PRAMEF2 BPIFA1

Column: 41598_2025_86134_MOESM2_ESM.xlsx-S2-Unnamed_1
Genes (1206): SLC46A2 SPINK4 WNT9B UQCRC1 SRRM1 ORC3 VPS13A CCZ1B PIK3AP1 KCND2 CAGE1 CD300E ZNF845 BPIFA1 PPP1R14A HSD17B4 WDR18 BMF PBXIP1 CALM1 SCGB1D2 TYRP1 FECH CDH17 HAP1 TRIM34 BTG4 ANKRD39 PLD3 MAP2K7 ACTR3C H4C5 NEDD8-MDP1 PCDHB16 TPPP2 C2orf81 ABI2 DBF4B ZNF746 CWF19L1 RBM17 NMT2 RRAGC SRMS H2AC7 MRM1 USO1 GJA9 VPS29 TRAM2 TEN1 PLCD1 SPATS2L SLFN12 NME2 SH3BP5 SWAP70 RUMY4 CCDC191 SAP18 HMOX2 SLX9 CDCA7 TNXB RUMY1 ITSN2 ZDHHC4 ELOVL5 HLA-B PLAAT3 SKIC2 SP8 TTBK2 ZNF613 PEX5L TRIM61 CDK10 DMRTC2 HLA-DOA SYTL3 TNF PSG8 LST1 SV2B SNAP23 CCDC97 CAST EHMT2 SERPINF2 RNF151 COX8C CEP63 CD3D KRTAP5-3 HECTD4 TMEM89 CLIC1 MUC3A GUCY1B1 WDR73 THG1L ST6GAL2 CTSS RPL26 HS2ST1 TCF12 FBXO36 FFAR2 GABBR1 USF1 CCDC174 ANKRD6 RTRAF ATP6V1A DAXX CPEB1 IL15RA COPS2 PDE5A CSDE1 HNRNPCL1 SPG7 AARSD1 PYROXD2 TMEM151B PLPP2 MAJIN IGHMBP2 KRT14 LPP ADTRP KRTAP4-1 TTC31 MSH5 HLA-F ABRA XPNPEP3 ANAPC2 RPL35 UQCRQ VILL RPLP1 PTTG1IP MGST2 DMRT2 EGR2 NBL1 DEFA5 AGA DPYSL5 MLLT3 CCT8 FGFRL1 CCNL1 CCDC27 ZNF592 ZDHHC6 ATAT1 FAM13B CCNA1 EIF4E KCNJ1 TUBB SLC38A6 DONSON TAGLN TEK TAC4 TYRO3 HSD17B8 EIF4EBP2 GABPB1 HLA-DOB H1-3 OLAH FGF12 HPS6 MS4A13 SON TSPYL1 IGSF21 UTP4 LHX2 BANF1 TC2N SKIC3 MRPL49 ZNRD2 CSNK1E ASIC2 TMEM116 OR51F2 XPO6 TP53INP2 SNN ITGB2 GSTO1 EEF2K WNT3 POTEB2 GOLGA6L10 DRC7 GNG11 RNF170 EGFL8 EXOSC9 BHMT POLRMT LYPD4 NECTIN1 ZNF350 RSPH10B LAMA2 JMY CAMLG CDH7 HCN3 LPXN TMCC2 ANAPC10 ADAM2 TICAM1 TXNDC15 LITAF TEKT1 NEBL RIMBP3C DCLRE1A EIF1B CEP68 DHX38 SLC6A2 DNAJB7 MAGI3 LONP2 NBAS CCDC63 ZFAND2A C4B FAM81B NRDC MCCD1 DLX4 CDIP1 ITFG1 TEX26 SS18L2 INVS SCGN SIKE1 CACNG3 SLC12A4 CCAR1 ADAMTS7 HIPK1 TIMCC FCER2 BCL2L15 PMVK KCNJ13 SSX2IP GSDMB SDCBP METTL1 MDH1 PPT2 SLC1A4 MICA PRR3 PMS1 SLC19A1 PTPN20 RGS7BP PPM1N TBCA LRRC66 MFAP2 LSM12 CD79A TTLL1 NDUFS3 TCF3 CTDNEP1 URGCP-MRPS24 ERVFRD-1 RBX1 TUBB3 CFL2 OLFML2B HLA-DRB5 SLX1B KIAA0825 SP1 CRACR2A DYNC2LI1 CHRNA5 TRAK2 FAM120AOS CFAP157 SYT4 GRIK5 WNT6 RNF207 LYAR UBE2K NKX2-3 RUSC1 SMTN TYR WBP1 AGXT ZNF99 ADCK5 GABRG1 NDST1 CCNA2 NICOL1 NCKAP5L UBAP1L PLAAT5 ENTPD3 PRAMEF13 IRF9 KRT17 EMCN EXT1 SHC1 GOLGA6L19 RAD9B ZNF215 URGCP ASH1L PSMB5 EIF3L NKTR DKK2 PHF23 AGPAT1 MYCBP2 TTC8 GJA10 SELENOM HNRNPA0 ANKRD24 C2orf42 YBEY INF2 C1QL2 TSG101 DUSP19 LILRB5 INCA1 COL6A3 SLTM MSL2 TRERF1 WDR33 OR51A4 USP2 ZBTB1 ZNF804A IRF4 DSE DDX46 FGD5 UBR1 PCSK7 TRNP1 OR2T34 MSR1 RHBDL2 GPX6 PCGF1 COL17A1 S1PR2 EIF3B TMEM107 KHDRBS1 TRIM15 GLYAT RFX6 AP4B1 TRAPPC6B GSTO2 ARHGEF38 SERPINB9 PTPN22 SERPINA1 ADAMTS13 HOATZ RPP38 COL3A1 BHMT2 RUNDC1 NAA25 ITGA7 MCM4 NOXO1 TRIM31 NTN1 POU2F2 AQP5 ZNF574 NCKIPSD TSPYL4 STARD5 NOX4 ACAD10 KCNJ12 PTGES3L CHORDC1 SRL CYP21A2 HOXB9 MBTD1 VWA7 GEM FAM135B MTRFR KBTBD4 EMX1 BTBD2 PVALB NDRG2 CIMIP6 MAP4K1 SIDT2 PPP1R18 CHST14 MARCO PPTC7 MRPS11 AKIRIN1 CCL11 APOL3 RPS25 ZNHIT2 GOLPH3L NUB1 FGF23 HORMAD1 GCH1 PCK1 LSM2 HOXB7 SMYD1 AKR7A2 ARL11 FRMD4A PPM1K SLC3A2 CALHM2 PKLR OR13D1 TP53I3 CGB1 VN1R4 DEFB113 HMGN1 CDC14A OR14A2 IQSEC3 DLEC1 PSG11 MYCBP FGFBP1 ABCA9 SLC68A1 TSBP1 OR14K1 ZC3H10 RNASE6 UBE2G2 IARS2 PITX3 FAIM2 RBBP8NL ALDH5A1 TUBB1 WNT2 ELP5 PITX1 SPAG6 ELAVL1 RNASE13 CHTF18 ALDH2 CSTA ERBB3 HFM1 FBXO11 MARK2 F11R BRAP CDKN1A SLC1A6 ZNF217 RING1 YY1AP1 RAD51C ANO8 MYL2 ME2 ZNF114 TRIM63 CATSPER3 ATP5F1E ACBD3 SLC22A9 RIOK1 VPS9D1 CXCL1 DXO SP110 SPACDR S100Z RHOH LBX2 LFNG C16orf96 HSPA4 PSTPIP2 ERMN CFAP20DC MEN1 KLHDC4 DPEP1 SLC25A20 CENPA STPG1 VPS51 TAP1 GALNT5 INSM1 ST13 DRC5 CHSY3 HLA-DQA1 ALS2CL CTDSPL BCAS1 ELOVL3 MCHR1 ODAM CTSO CCHCR1 C9orf152 FCRL1 CRX PTPRS RRP1B TNFRSF10B FSBP MOV10 LYRM2 SRSF3 PIN1 RNF39 DMRTA1 TGFB1 EXTL1 SPIRE2 OPALIN CLK2 ARL4D ABCA6 IL20RA NEDD8 PRRT1 CXCR2 CPNE4 HLCS PRAMEF2 MYO1D ABCG2 DDX39B CALHM1 HBG2 DDAH1 SCAND3 EZH2 SLC35A1 NME1-NME2 CGB8 NCOR2 H2AC15 ZGLP1 LEP ANKRD33B GEMIN2 GLYATL2 HSPG2 ANKS1A ATP1A3 CD244 PCDH8 ARL2 SAPCD1 ACBD7 RESF1 FBXO39 ZNF777 LINS1 PHOSPHO2 CAPN1 MRTO4 NGEF TBL3 SP140 JUP HLA-E LRRTM3 MRPS18B BPIFA2 AJUBA NSMAF ANKRD23 TSPAN12 MUC17 PODXL2 DORIP1 TEF MAB21L2 PDCD11 SIL1 NETO2 CEBPD CCR2 PTP4A3 BRD4 EPHX3 UBQLN3 DCLRE1B LSP1 ZFR CARD8 IFIT5 ARHGAP18 MAGOH APBA1 RFFL BATF2 EP300 TRIM32 POU5F1 CLN5 DMGDH SYNJ2 KCNS1 PTHLH KCNK3 SPTBN4 COL5A2 SPIRE1 ABCA10 LSS H1-10 SBSN G3BP2 NFKBIL1 ITPRIP CELSR3 GPR158 PAFAH1B2 CCDC154 RPS15A TRIM39-RPP21 SPINK1 PIM1 PPP1R9B SPDYC NCF4 CLCNKB GPSM3 C1QTNF3 CARMIL1 ZNF337 KRTAP9-4 SULT1C2 SLC22A11 TRPV2 MINDY4B PCDH7 SEMG1 TMEM35B LMF1 CDK3 GTPBP10 ALKBH3 RRAGD GNGT1 KRTAP9-8 UTP18 HLA-DPB1 AHI1 USP19 AQP2 TCTN3 CNGB1 IGFN1 MTMR12 ASTN1 ATP5PO CDC25C GYPE ATXN2 IL2RA TMED10 ACSL5 RPS6KC1 ATF6B SOX4 PMS2 ANXA9 LRRC57 ZNF830 ZNF33B PHF5A USP18 IQCF5 HLA-DRA CLPS RNF111 KLHL14 VPS13D ABCF1 KCTD18 DDX59 MICAL3 PARD6A SAMD4A DYRK1A SLC4A5 SERPINF1 YKT6 GDF6 UBE2D4 WASF1 ZBED3 SFXN5 CAB39 NANOS3 SIRT4 ADGRG1 PXT1 CTSK CLIP2 IQCF2 PHETA1 ASTN2 DHX8 ITGB4 BCAS2 TPRX1 NBR1 SPATA33 CLCA1 MUC15 IL32 SAXO6 RAB25 CATSPERH TGFBR3L LSM11 MAFF ARHGEF5 SUPT5H SEC11A CTTNBP2 ENSA NDUFV3 TCF19 TRPM4 ZDHHC23 PCYOX1 SNAI1 WDR12 SH3BGR OR5D18 FBN1 CD3G TRIM26 PHF11 NKX2-2 SPATA7 BPIFA3 GNG8 HRC TCF25 HNRNPUL1 DYRK2 PSME2 PTGES3L-AARSD1 XCL1 IL10RB SPR TMEM106A STRADB IFI6 MYCL H3C4 EN1 VN1R2 IL18RAP ZC3H7B ANKK1 H4C12 ASZ1 PLA2G6 TBX5 MOG MFN1 REC8 ITPR3 DHRS3 ACOT7 AK7 TMEM59 PSEN2 ZFP91 SCEL FAM149A KLK13 NOP53 ARHGEF1 FHIP1A QTRT2 NPIPA7 VPS18 AVIL C15orf61 SEC24A UBXN2A SLF1 CHAC1 KRTAP10-4 DGKB TBXAS1 ZFP57 LY6G5C NELFE NDUFS5 FZD1 CCDC142 KRTAP10-6 KLRK1 CEMP1 FOXQ1 LTA DNAJB11 TM9SF1 KRABD3 LLGL2 RNF150 NKX2-4 CLDN12 CATSPERE CCBE1 PXN LRRC34 MAP2K1 ANKRD26 ANKRD18A GRB10 TDRD3 SPMIP8 LRRC75A MORF4L1 RAD54B TRIM10 PLIN5 GABARAP COX7C EBLN2 PDZD8 SLC22A12 CFAP69 OTOA BAK1 SPINK13 NODAL RABAC1 POC1A SLC25A12 RSRP1 FAM131C MOB1A GBF1 PUS7 CUX2 PHKB SYT8 BRCA1 DHRS4L2 SCRT1 CPLX4 ZBTB5 CTNNBL1 LAMC3 SCAMP3 GOT2 CERS3 AQP6 GNB4 TRIM47 AKAP13 NUP205 TRIM40 MYL10 CEACAM6 GGTLC2 MXD1 FBXO8 BBS7 CRPPA CIB3 BAZ1A GIGYF2 TLL2 CHAC2 VARS1 PRMT6 SCGB1A1 EIF3K BNC2 ZBTB12 LTF BIRC2 KRTDAP RAMP1 POU4F1 CAPN3 GRAMD1C GALK1 UBL5 CPNE7 NAGS THAP7 DOCK5 PDK2 CEACAM3 PCBP1 NEURL4 TRIM56 SMCO4 SERPINA4 ZNF728 ZSWIM9 ZNF106 SENP7 NID2 LYST WDR54 TIA1 PPP4R1 PLEKHG7 PSMB9 MRPS24 CHMP1A PPP1R11 RPS19 RPL34 MPZ ESRRB PAAF1 NDUFAF3 SPATA45 PRKAR2A DLX3 HAUS2 RBBP5 CRISPLD2 CYP27B1 PLEKHS1 ZNF831 COMMD2 BTNL2 CLDN7 IL1R1 KCNK7 PGBD5 DEFB124 LMBRD1 ARIH2 MIX23 C10orf95 KRTAP2-4 MRGPRD SUMO3 ATP6V1B2 NEU1 MAN2B2 MAPKAPK5 KRABD2 CD44 CYP7A1 ALDH3A2 PHC2 GHR ZFP37 DEFB119 ELK3 NOTCH3 NAIP PPP4R3A COL23A1 ITGA3 TCL1A HDLBP ZNF410 SRRM3 DAP3 CTCFL SNORC HLA-C BPIFB4 ZFPL1 AIMP2 FDPS SLCO1C1 SH2B3 MTAP ZNF257 NCR3 PCBD2 IRAK1BP1 YBX2 BCDIN3D HLA-DRB1 C14orf93 TM7SF2 GNL1 ZCCHC7 HS6ST1 HES2 CALHM3 CFAP43 CCNB1IP1 TATDN3 ABR GPLD1 CCNI SGSM3 CHMP4A CFB SLC35F6 CALHM4 HHATL MMP25 PLPP1 TATDN2 GPR153 GPR42 SETD7 FCER1A TRAPPC3L IPO4 DLGAP4 OR52H1 AGAP4 ETV4 KRT16 ABCC11 MINDY1 FMO1 RPS6KA2 LRRC2 TRIM39 IPCEF1 RAD51 MTHFSD CPT2 MC1R LPL MSRB2 CAND2 LRIG2 ADAM22 SIGLEC9 HLA-DQB1 CEP85L ROGDI H2AC8 CFAP206 IP6K2 PPFIA3 RNF223 ICMT FANCE WDR41 PRKAG3 INO80 MSTO1 TSC22D4 NID1 SAC3D1 NARS1 ZBED11 CCSER2 FCRL2 GPR62 TMEM106B TMX1 NKD1 TMC8 RAB40C CDC27 KLK7 ANKRD54 MC4R HPGD SLC1A2 PPP3CA SKA3 KLRC4-KLRK1 LRRC8E FOXP1 SRSF10 SAMD14 C5orf63 RHOU CNTN2 C4A MCTP1 BSX FANCA RNASE7 MPHOSPH9 MICB FYCO1 MDN1 ABCC12 RPP21 TRMT112 CDK2 AHDC1 DSTYK EIF4A3 CHAT DICER1 KIAA1958 PPP1R10 OLIG3 TMEM167A RPS17 TNFRSF1B KLHL31 CLN6 RANGAP1 ZCRB1 C2 PSD CATSPERB TNFRSF18 GSPT1 KIF14 RNF146 PYGL SORBS1 RNF5 ATP2B2 RUVBL2 HMGN2 ATF7 COL11A2 SLC2A1 SERPINA5 CDC42EP3 PBX2 TRAPPC10 UBE2O IL36R CHRNA3 WHR1 EGLN3 HDC PMFBP1 LRRC55 ANO5 WWC1 ST6GALNAC3 EIF1 NANP SLC26A6 H4C4 ISCA2 SRI TMOD1 NADSYN1 FLOT1 TMEM132E CNTNAP5 SMARCD3 GRIN2B INO80B RNF212 CAPN2 CCR3 GTF2H1 MED10 ENTPD1 PLEKHM3 COL6A1 AURKA SULT1A4 MIS18A
